Paper: PMC12881185
Gene lists read by software from the paper's tables and supplementary files (Rummagene). Names were converted to human gene symbols, whatever the organism studied; row order is not kept.

Column: 12672_2026_4396_MOESM1_ESM.xlsx-Supplementary_Table_2-Unnamed_1
Genes (196): ALCAM, APLP2, APP, B2M, BST2, BTLA, CADM1, CD160, CD1B, CD1D, CD2, CD200, CD200R1, CD209, CD22, CD226, CD244, CD248, CD27, CD274, CD28, CD300LF, CD34, CD40, CD40LG, CD44, CD46, CD47, CD48, CD5, CD52, CD58, CD6, CD70, CD72, CD74, CD80, CD84, CD86, CD8A, CD8B, CD93, CD96, CDH1, CDH2, CEACAM1, CEACAM5, CEACAM6, CEACAM8, CHL1, CLEC2B, CLEC2D, CNTN1, CR2, CRTAM, CSF1, CSF1R, CTLA4, DLL1, DSC1, DSC2, DSC3, DSG1, DSG2, EFNB1, EPHA2, EPHA4, EPHB1, EPHB2, ESAM, F11R, FAS, FASLG, FCER2, FCRL1, FGFR1, FGFR2, FGFR4, FLT3, FLT3LG, HFE, HLA-E, HLA-F, HLA-G, ICAM1, ICAM2, ICAM3, ICAM4, IFNGR1, IL1RAP, IL6R, IL6ST, ITGA2, ITGA2B, ITGA4, ITGA5, ITGAD, ITGAL, ITGAM, ITGAV, ITGAX, ITGB1, ITGB2, ITGB3, JAG1, JAG2, JAM2, JAM3, KIR3DL1, KIR3DL2, KLRB1, KLRC1, KLRD1, KLRF1, KLRG1, L1CAM, LAIR1, LILRA4, LILRB1, LILRB2, LILRB4, LRP10, LY9, MCAM, MPZL1, NCAM1, NCR1, NGFR, NRCAM, OLR1, OSCAR, PDCD1, PDCD1LG2, PI16, PIGR, PLAUR, PLXNB2, PLXNB3, PLXNC1, PLXND1, PODXL, PTGFRN, PTPRC, PTPRF, PVR, SDC2, SELE, SELL, SELP, SELPLG, SEMA4A, SEMA4C, SEMA4D, SEMA7A, SIGLEC1, SIGLEC10, SIRPA, SIRPG, SLAMF1, SLAMF6, SLAMF7, SLAMF8, SLITRK4, SPN, TFRC, TGFBR3, THY1, TIGIT, TMEM106B, TNF, TNFRSF10A, TNFRSF10C, TNFRSF10D, TNFRSF11A, TNFRSF12A, TNFRSF13B, TNFRSF13C, TNFRSF14, TNFRSF17, TNFRSF1A, TNFRSF1B, TNFRSF21, TNFRSF4, TNFRSF8, TNFRSF9, TNFSF10, TNFSF11, TNFSF12, TNFSF13, TNFSF13B, TNFSF14, TNFSF4, TNFSF8, TNFSF9, VASN, VCAM1
